Paper: PMC12127091
Gene lists read by software from the paper's tables and supplementary files (Rummagene). Names were converted to human gene symbols, whatever the organism studied; row order is not kept.

Column: CAS-116-1730.nxml-TABLE_1-Gene_symbol
Genes (30): RPLP2, S100A7, NPM1, PFN1, PCMT1, DSP, TXN, SNCA, PDCD6, RPS28, ACTG1, PRDX1, RPLP1, SKP1, TUBA1A, S100A9, RPL4, FASN, LGALS1, HSPB1, JUP, TUBB, LGALS7, DYNLRB1, MYH9, CALM1, NAP1L1, COL1A1, ACTG2, MYL6

Column: CAS-116-1730.nxml-TABLE_2-Gene_symbol
Genes (25): S100A9, PDCD6, MYL12A, RPS20, CALM1, RPLP1, CALML5, TUBB, SKP1, ACTG1, RPS21, RPS28, MYL6, RTRAF, SUSD2, PCBP1, HSPB1, MYL12B, BANF1, EIF6, RPSA, CLTA, DDX1, DCD, CSTA

Column: CAS-116-1730-s004.docx-0-Gene
Genes (8): S100A9, HSPB1, MYH9, MYL6, MYL12B, PDCD6, CALM1, MYL12A
